Paper: PMC9327231
Gene lists read by software from the paper's tables and supplementary files (Rummagene). Names were converted to human gene symbols, whatever the organism studied; row order is not kept.

Column: 13046_2022_2440_MOESM1_ESM.xlsx-7_DEGs_from_P_vs_R-Unnamed_1
Caption: Specimens were all identified in the Cedars-Sinai Medical Center Women’s Cancer Program Biorepository (IRB #090**1**)  Additional file 1: Supplementary Table 1. Clinical features of the cohort. Supplementary Table 2. PostQC sample information. Supplementary Table 3. PMD genome coverage per sample. Supplementary Table 4. PMDs common to ovarian cancer (ovcaPMDs). Supplementary Table 5. Enriched pathways for genes in PMDs. Supplementary Table 6. DMRs from Primary vs Recurrent. Negative values indicate regions hypermethylated in recurrent samples. Supplementary Table 7. DEGs from Primary vs Recurrent. Supplementary Table 8. Genes near Primary vs Recurrent DMRs intersecting DEGs. Supplementary Table 9. DMRs from BC vs NC. Supplementary Table 10. DMRs from BC vs NC (hg19) that overlap 450k probes within 300bp. Supplementary Table 11. DEGs from BC vs NC. Supplementary Table 12. Genes near BC vs NC DMRs intersecting DEGs
Genes (66): POU4F1, HMGCS2, GRIA4, TCF24, KDSR, DEPP1, ZIC3, LTC4S, TDRD15, SCN4A, C7, CHIT1, AARD, FAM13C, SMPX, SIDT1, SIM1, PAX6, MMEL1, GABRQ, SLC35B1, F13A1, SHOX2, PCDHA1, PAEP, DDX5, MUC16, HAUS8, ALDH5A1, TRPM1, KCNH1, STAR, H3C4, OGN, MEI4, PCSK2, MTMR4, FOXB2, GOLGA6L2, NETO2, SAP30BP, PRUNE2, CX3CR1, ANKRD40, CHRM3, FTSJ3, CCNE1, ARMC6, LYVE1, NEUROD1, HSBP1L1, TANC2, OPRK1, GLRA3, TRIM37, NALCN, BCLAF1P2, PTRH2, SLC5A7, SIM2, TRMT6, C6, MAGEA1, NOL11, SSTR2, GMNC

Column: 13046_2022_2440_MOESM1_ESM.xlsx-8_Genes_near_P_vs_R_DMRs_inter-Unnamed_1; 13046_2022_2440_MOESM1_ESM.xlsx-8_Genes_near_P_vs_R_DMRs_inter-Unnamed_2
Genes (16): ARMC6, SCN4A, HAUS8, HSBP1L1, FTSJ3, NOL11, SAP30BP, GMNC, LTC4S, DDX5, FOXB2, STAR, PTRH2, PRUNE2, PCSK2, OPRK1

Column: 13046_2022_2440_MOESM1_ESM.xlsx-11_DEGs_from_BC_vs_NC-Unnamed_1
Genes (2387): MAPK15, RBL2, ATAD1, HLA-F, SLX9, SWAP70, NUTM2A, ZSCAN30, HMGA2, TAS2R46, HSPA1B, CCDC89, PAX2, SH3PXD2A, MIDEAS, ARMCX2, FAM228B, MANEA, METTL2B, ATP13A2, SAPCD2, CLK4, CYP4Z1, CROT, SPRYD4, BBOX1, TUBGCP3, MAP3K7, PLK3, AP1G2, BRAP, KHSRP, C15orf61, DNAAF9, EXOSC7, MAP2K2, ALPK1, SOHLH2, NPIPB15, ZNF512, ADAMTS3, TPPP3, SF3B6, CFB, ZNF671, P4HTM, STAMBP, DGKK, IMMP2L, KLF3, CEP41, NF2, PCDHA6, HENMT1, MZT2B, CCDC134, TRIM27, PTX4, FGFBP3, SPATA4, ESYT2, MRPS2, NUTM2B, SLC22A23, SIKE1, SCNN1G, GABRR1, CCNJ, TAF5L, PCDHA13, TIMM29, CEP162, VPS39, PTN, SULT1C4, PRXL2B, RGMA, LDHD, MPIG6B, MOK, BMP7, HOXD4, ZNF217, COG8, BTN3A1, RBPMS2, ACP3, IL5RA, EPOP, ADNP2, GTPBP4, LRP2BP, TUBB2B, HHIPL1, MRNIP, ST3GAL5, ERCC8, NASP, ARL4C, CAMKK2, KIRREL1, TAS2R20, CCDC15, SKI, PAX6, DOT1L, KCNJ15, RAP2A, IMPACT, NUP54, SBK1, ITM2C, NFIB, TNNT3, PPP1R11, USH1C, TCAF2, ADAMTSL3, TRPV4, TNFRSF11B, FIGNL2, UFL1, ZNF746, UBE2D1, PIGS, HOXD3, DOC2B, ZNF639, DPF2, LRRC7, XPC, S100PBP, KCNJ11, CREM, GRM8, ATP5MG, RABL6, WDR7, DRC9, COA6, RBP4, SLITRK6, ALKBH6, MEIOB, F7, DDX19A, B4GALT6, OR52L1, ATP10B, DUOX1, PLA2G4A, TTI2, HES4, H3C4, ZNF723, PHAF1, WDR17, DUSP7, RNF40, TCF19, ITGA11, LDB3, LTA4H, FZD9, SCGB3A1, ZNF282, ATP6V0A1, HPCAL4, BSCL2, GNB1, CCDC148, SETD4, KIF26A, SUMO3, FZD4, NOTCH3, COL21A1, TSPAN11, ASCC3, DYNLT5, ADAM12, FHOD1, PITRM1, KCTD14, FGF18, ZNF283, LFNG, EML2, FAM89A, RCBTB1, SFRP5, NDUFV2, IST1, BCL2L14, IGF1R, SALL1, NEO1, URB2, RPE, S100A5, MICU3, FXR2, FTO, PPARG, RASSF5, ZDHHC2, ABCB11, MKNK1, GFRA3, GAS2L1, SLC2A6, DNMT3A, TERF2IP, SDF4, NOPCHAP1, ARL5A, TRPM3, SFXN2, HES6, ZSCAN18, OSCP1, SYT5, ATF6B, HS3ST5, ORC3, TMEM132A, ANKHD1, PIEZO2, LDB2, VWC2, WDPCP, UBE2G1, GNL3, HGSNAT, TRAPPC8, TTC14, FBXW5, DNAH17, TAMALIN, DAPP1, SREK1, CCDC159, DHX38, PPP3CB, MDGA1, FAM228A, CLXN, SACK1G, AMER1, CFAP96, KIF20B, PINLYP, TMEM209, NEFH, SLC6A8, NPIPB3, SNX25, SCD, DMBX1, ADCY5, S1PR2, NAALAD2, SIX2, PCDHGC5, DLX4, SMAGP, AURKAIP1, HLA-DRB5, KCTD8, OVCH2, COPS9, TUNAR, PPIL3, HEATR6, PPTC7, TMEM243, MSANTD3, CFAP119, MRGBP, LRRIQ1, MICA, ZFYVE28, SMOX, KCNB2, ANXA1, RAB15, PRSS53, AVIL, DACT2, TMTC2, PPP1R21, LANCL1, SEH1L, SIX3, ZNF676, KCNN1, RTN4R, NACC2, INTU, ZNF208, ROM1, HDAC10, ZNF410, MSX1, RPS6KB2, GABRQ, NUP205, PSMA5, SLC26A9, INA, OR5P2, CADM2, ORAI1, MAK16, ZNF232, BCL6, SINHCAF, DAW1, PSMD11, CD44, PHLDB1, MAGEE2, SLITRK2, INHBB, PSD3, ZNF75D, RPL37A, CTSF, TRIM26, PRSS51, MDK, SLC7A4, CENPT, UBE2H, MCPH1, GNAI3, RBP7, MR1, UBR5, ADHFE1, ZMYND10, PRUNE1, CSTF2, DUSP15, SH2D5, CFAP58, COLQ, PCDH15, MIS18A, ZNF519, DYRK2, BTBD6, POLDIP2, MIXL1, TRMT11, DDTL, KCTD9, FOXE1, MRPS17, SMARCB1, PRR3, ALKAL2, NUDT15, UBE2Q2, LLGL1, KIAA0319L, PGF, UGT1A6, TMEM234, OR2L5, YIPF4, NHSL1, CDK2AP1, BTG1, ZHX2, NELFB, VAMP1, UQCRC2, TTC19, PGPEP1, TRMT61B, TPST1, NKTR, PSME3IP1, USP44, SF3B3, PTK2, GRM7, LST1, MAPK6, STOX1, SKIC2, EPHX4, DCHS2, SCARA3, LRP1B, CCN6, BTN3A3, MAP1LC3B2, TCAIM, GABARAP, FGD1, BMPR1A, FCHSD1, SLC22A15, ZNF34, FAM131C, CFTR, SPN, NAGS, ITIH5, EEIG2, ZSCAN25, RFLNA, ELMO3, TMEM140, ITFG1, HLA-DMA, UGT3A1, SENP7, PTPN11, PCGF5, MRPL20, HACD2, CHODL, TERF2, HLA-DQA2, KLF8, TIGD3, CDC25A, ZNF235, LMLN, CHST4, RHOB, RASD2, MDFI, IFT140, PARP3, PPM1G, PUS10, TAPBPL, SEMA7A, CLIP2, ZBTB14, ABL1, CD302, ADCY8, SESTD1, EMC6, GP6, LPCAT4, TAF3, PTTG2, TMEM256, ARHGEF16, ZNF486, PBXIP1, CD74, WDR86, FAM13C, MRPL33, RAB11FIP5, SPOCK1, ARL6IP4, IFNE, C11orf87, DNAI4, RNF115, CCDC117, IK, LIN52, KCNK12, ALPL, CYFIP1, HDGFL3, CCNQ, PLA2G6, MIMS1, SMAP1, PSCA, CEP57L1, GLT1D1, CEP170B, ABHD16A, ZCCHC2, OGFRL1, UQCC6, FBXL13, DDX52, SUSD5, RPS7, ZNF618, GTF3C3, GNAL, HEMK2, ELAC2, TUBB6, SURF2, RRP1B, AGBL2, BACH2, WNT11, DRAXIN, MIA, PDPR, FBLN2, GJA4, TMEM203, SST, MGAT4A, UBL3, TNFRSF13C, CC2D2A, BEGAIN, FOLH1, ADAMTS7, MAEL, CTXN2, ALDH18A1, TAS2R31, NFYB, SOWAHA, CNOT1, SEMA3G, PLPBP, ASPHD2, EZH2, PHKB, HEATR5A, RCOR2, NLRX1, SART1, TCF20, BEST4, BRD3, KPNA3, HOOK1, H2AX, ZNF280B, COX7A2L, SLC31A2, CIMIP6, DTD2, SMIM3, CHD1L, HOXA2, DUOX2, COA8, NRAS, TVP23C, ZNF736, WTIP, LBX1, EFCAB7, DCAF12L1, SEC16A, IQUB, SUZ12, ZNF90, FAM47E-STBD1, PHC2, UQCC2, LPCAT3, ARHGAP28, DLST, ANXA2R, GSS, NXF3, TAS2R19, SOCS6, CA12, BANK1, MIB1, EEF1AKMT3, EMX2, YIF1B, SSNA1, MATN3, WFDC3, CDCA7L, ZNF92, GSTO2, TMOD1, TSPAN18, HSF2, RCAN2, SELENOV, PUM1, GSTA4, LPIN3, MED14, TTL, OGFOD1, FILIP1, UROD, SLC13A3, IRF2BP1, KLHL30, FBXO15, FAM222A, H4C3, WNT7A, CACNG6, TP53BP1, MCM3AP, TCERG1, TRIB3, GUF1, THBS2, PIGM, ZNF23, ZNF449, ZNF664, SLIRP, PDS5A, MFNG, MN1, MAP3K19, ZNF697, ARL15, RPLP0, ESYT3, XKR7, KARS1, HOMER3, RNF152, ZNF334, TRIM50, SCG2, GATA5, HSF4, RCC2, RAB35, GNL1, CDK11B, GPR156, CTAG1A, GNAO1, NLGN4X, NFE2L2, UBXN10, COX8A, TMPRSS2, DNAAF4, SMAD6, HLA-DOB, NRG3, ZNF728, TMEM38B, SLC23A1, HSPA2, PCDHGA9, RITA1, SAMD9L, SMOC2, ZNF425, OR2AK2, TAF13, CMTM7, PRMT7, SPATA33, TNKS2, TRPC7, MGAT5B, ZNF397, F12, WDR93, CHST11, TGFBRAP1, ATF7IP, PCDHAC2, MBD1, ZNF783, TIPRL, CRYZ, KRTCAP3, EFNB3, KIF5A, DYNC1LI2, HFE, CARD6, NFATC2IP, ZNF775, ZNF99, DRC7, WDR75, RIPK4, PLXND1, BCL9, FUS, JAK2, METTL23, NAALADL1, STYK1, MAGEF1, EDC4, VWA3B, ALG1L2, CHMP1A, CLSTN2, LIME1, APH1A, ZNF506, AASS, NPIPA8, LRRC55, INSL6, KIAA1217, TRAPPC3L, OTUD7B, SLC19A3, FKBP1B, DLL1, NAA30, ZNG1A, C1QTNF4, ALX3, TCF7L1, CRHR1, NADK2, ADAM17, USP6, SLC25A37, ZNF419, PODN, PARP10, RAD23B, CCNI2, CCNH, TOGARAM1, TBC1D23, RPS6KA4, GID8, GJA8, CFAP206, B3GNT5, ENTPD8, ZNF554, RAB27B, FAM81B, TMC1, NXNL2, MFAP2, ROCK2, COL6A2, SLC7A10, ZKSCAN5, GATAD1, ZNF626, TM4SF1, CERS3, H2AC8, FBH1, IGFBPL1, RPL7A, EPHA7, UCK1, CHI3L2, FGF9, MRPL1, DENND11, ZNF250, DUSP8, FSTL3, TPBGL, H3C6, STX4, VPS9D1, JADE1, DNAJC8, ITGAE, PCDH9, TRIP6, ERLIN2, LY6D, CASP8AP2, HLA-DQB1, SLFN13, MUC19, PAPPA2, ZNF197, FEM1B, CCDC81, VPS50, FBF1, SNRPF, SLC3A2, GEMIN4, PDIA6, SLC4A1AP, MLYCD, YES1, RTP4, MTFMT, TTC39C, FAM153A, NFATC3, ZFP90, FOXK2, PREX1, UBN2, TSPAN1, NRARP, PSMD9, APOE, ZNF229, KIF12, DTD1, RIN3, SKIC3, TIMM22, CCDC125, PSRC1, FICD, KLHL36, LRRC37A2, JUND, VPS41, PAAF1, CFHR3, PSMG2, RAPGEF3, TGFBR1, MID2, TMEM169, RENBP, PSENEN, ATG4D, TNFRSF10C, LRIF1, BLTP1, SNAP23, RAP1GAP2, ISCA2, TDO2, ARHGEF19, C1orf56, PTGES2, UNC80, CALCOCO1, GLIPR2, DENR, ARHGEF28, OR14K1, ATP10D, SSX4, HAPLN4, C12orf75, PCDH7, TBCEL, ZSWIM6, UBXN11, CXCL17, ENOX2, ZNF214, MEX3A, AHCYL1, PDPN, HDAC11, POLR1D, C22orf39, EGLN1, NME9, TCFL5, STEAP1, PRR18, PSMD14, ADARB1, RNF180, C2orf72, RBM38, CTHRC1, CHD9, MATCAP1, PDE9A, TRPC6, SLC1A3, GLUD1, ZBTB43, MYOD1, LMNB2, TMED3, ZFAND4, LY6K, PPWD1, SLC9A5, TMEM33, RPL21, PCDHA7, ZNF705D, YAF2, MAPK1, ABTB3, TMPRSS13, TXN, GNAZ, BBX, AEN, YWHAQ, MLXIP, GPSM1, TRAPPC11, EYA3, FANK1, NDUFS6, SLC47A2, ARMC2, GDPD2, CUL1, H3C13, TCTA, ST6GALNAC2, HDHD5, PDE6G, MAPK3, C1orf226, STARD10, DUSP14, ODR4, RGL1, ST3GAL3, KLHL5, RFNG, NFX1, NRBP1, PRRX2, MMP11, LCN10, RNF138, NFRKB, NECTIN1, LPO, AMT, BKGD, C12orf43, TIMM23B, LMX1B, ALPG, TRIM38, HARS2, SNRNP35, NKX2-5, CEP76, KIFC2, HLA-DRB1, KLRF1, OR10K1, ADCY9, EPHB6, B3GALNT2, RFTN1, TNNI3, DNAH6, MYO7B, ABCG5, TRIM36, NME3, NPC1, LGALS7B, EBPL, TNIP2, MYOCOS, DNAH3, NOM1, SCARF2, UBE3C, TAS2R50, ATG10, PYGM, ZNF786, GTF2H1, WDR81, LRP3, ANKRD37, STOM, PCF11, NVL, CPLX1, TBC1D30, DOCK5, MINPP1, PIK3R5, SLC16A14, KRIT1, PARG, TRMT112, CYP2S1, GNA15, THTPA, RAET1E, TUBE1, FAM78A, RTKN2, ZNF226, CPTP, CHCHD5, NSUN3, PALM, LYPD5, INHBA, PRMT6, COG7, SPTBN1, NCS1, RAD51AP2, BCR, POGK, LRRC75A, PHYHD1, AGK, NKD2, RIC1, ANKRD7, SRSF9, MUTYH, STX3, PRELID3A, GLDN, TIMM13, DACT3, AAAS, LRRC36, GDPD3, ASPG, CLCNKB, ADAMTS2, PCDHGA11, GNA11, SPAG6, ADGRF4, TAP1, CTSK, CFAP70, TTC16, NUP107, IRX5, CATSPERE, ZSCAN23, MAP7D3, C4orf33, KRABD1, KIF1A, ZNF276, MPPED2, LMBR1, FBXL8, ZNF684, KLHL3, HAPLN1, MCEE, CIB2, PCDHAC1, KLF11, ST8SIA2, TMEFF2, PTCD3, ITPKA, GTF3C4, ZNF800, MIS18BP1, SELENBP1, C11orf16, MRPL9, UNC119B, IRF2, FEM1A, RALGPS1, FGFR3, FAM47E, ACTR3B, ADCYAP1, MT1A, MSH5, RNMT, GLOD4, PDIA4, COL6A5, WDR49, ABCD3, NCK2, SACK1F, GATC, WBP4, GGACT, ARHGAP17, CCDC92, KLRG2, TRMT9B, KANSL1L, DRC4, TBC1D20, EID2B, NALCN, MRPL52, TMEM231, SPPL3, H3C14, GSTA1, RAP1A, AHCYL2, THEMIS2, SHROOM2, CHIC2, CAMK1D, LYL1, GALNT11, DUSP23, DVL3, GRAMD1C, AP1G1, MLEC, MT1E, ZNF703, FMC1-LUC7L2, CCN2, MEMO1, H2BC21, HASPIN, FBXW8, GJB5, GUSB, RPS15, DOLK, CPLX2, MAPDA, BACC1, DMTF1, CCM2L, MINDY4, HACE1, EGFL7, B4GALNT2, PCDHGC4, LCP1, CEACAM6, GPR183, KIF3C, ZNF501, DUS2, CCDC110, KLHL28, GRIN2C, GPBP1L1, PPIP5K2, BAMBI, COX16, PHETA1, TCF25, CFAP45, RPL41, OTUB1, TXNL4A, CCDC198, RTN4RL2, TAMM41, ACP1, ERFE, LIX1, KIAA1210, GAB4, TNNI2, DIPK1B, RSPO4, RASL12, IVNS1ABP, RPP25, FAXDC2, DNAI7, ASNS, YARS1, IFRD1, VPS52, TM9SF3, NUDT5, KIF16B, COL5A1, SSBP1, CACFD1, NHLH2, H2AC13, CRYL1, UBXN2A, SH3BP5, RNF6, GPR160, TNPO3, HYDIN, ANGPTL4, ANKHD1-EIF4EBP3, RSRP1, SDK1, OXCT1, TSKU, GFRA2, LARP7, PLEKHH2, HPCAL1, PUS3, H4C14, PIGR, CHADL, PRDM16, TMEM158, GPN1, DIAPH1, DNLZ, CKMT2, CDK8, PDZD2, RPRD1A, PVALB, CDK13, CYP4X1, HSPA6, GRP, CHRNE, ING4, KCNT2, TMED10, OXTR, CCDC61, MATR3, IFIT5, ARID3A, TIE1, HHIP, EIF2B4, SLC25A24, POLR3C, TAF5, TTC7B, IRF1, CFAP46, C18orf21, GPHRA, ADAM28, SSU72, GPR37L1, ENTREP1, ATP2A3, SYNGR3, EFHC1, EARS2, TUBGCP5, ZBTB39, IRX6, SLC6A15, BBS2, SPAG9, EPHA10, ITSN2, TUBB4B, FKBPL, CRY1, MIF, CKB, PCDHA10, TMEM176B, KIAA0319, BCL2L2, ALOXE3, CDC20B, GOPC, AARS1, ZNF212, YWHAE, RAPGEF1, CEACAM1, SLFN12, GSTM3, CEP55, DESI2, TRAPPC13, GBGT1, WDR43, GREM1, GPBP1, FAP, TFAM, HELB, MZT2A, KCTD19, IGSF10, COL18A1, CLK3, CFDP1, PIH1D2, ABCD4, POT1, IL40, ZNF737, ENKD1, RCL1, LARP6, SLC27A4, HTRA3, CWC27, CDK16, PCDHGA7, DDHD2, ZNF469, EFCAB14, CFAP53, ANKRD33B, ERCC6, CHCHD1, INO80D, OR5P3, NTF3, BCL2L10, FAM9C, SAP30L, AKAP10, METRNL, CASP7, PLCH2, BTN2A2, TBC1D3L, KCNG3, HOATZ, RAB4A, MCOLN3, PLEKHO1, F2, IMPG2, ARPC5L, SCN4A, FADS6, DUSP26, AGMAT, ZBTB34, PRMT2IP, CSAD, MT-ND5, UHRF2, NELL2, PXDN, VANGL1, HOXA10, MPV17L, MBNL1, TMEM51, ZNF528, PTPRR, MIPEP, STK32A, NADK, SLC25A43, TOM1L1, CFAP418, ZSCAN26, FAM168B, MON1B, RIOX1, UBA7, WHR1, EXOC6, METTL6, SF3A3, FZD1, GTF3A, SLC19A2, RIMS2, E2F6, PAN2, MTAP, TCAF1, RBM33, ARMC7, ALKBH5, FASTK, MTERF1, SLC35G2, ADCYAP1R1, ICOSLG, PCDHB1, VAV2, KANSL1, ZC2HC1A, SKAP2, AK2, RPLP1, RPL36A-HNRNPH2, TBX22, TRIB2, TSEN2, LTK, ACOT4, NAPG, RIOK3, EPS15, ZNF154, PCBP3, ESRRB, POTEE, MAB21L3, SNX30, DNAJA4, C1orf174, MUC21, PCDHGB4, C3orf70, IMPA2, PCID2, TUT1, GJB6, SAP130, KRABD3, PNMA1, HDAC9, OTOP2, NOB1, TRIM13, TAF9B, CHMP1B, TESMIN, NTS, PRRC2B, CHST13, GSTT2B, EFR3B, CLN6, HEATR4, CORIN, RRAS, MKLN1, SLC71A1, LARS1, CTNND2, CYP2D6, N4BP1, MKRN1, AFG3L2, GDPD5, RBM17, H2AC20, EFS, ECM1, CEBPG, SLC30A3, THAP6, USO1, PRKAB2, HIRA, CADPS, MLLT3, CDK10, PLA1A, CPXM2, MORF4L2, EPHB2, PLA2G7, PRKX, MC1R, TRABD2B, KEL, FOXJ3, TNFAIP8, SERPINB8, RUNX3, DAB1, EML6, TUBGCP6, AAK1, DNAH11, ACP7, SERPINE2, DNAJC9, REV3L, CCDC62, SPATC1L, RSPO1, HEXIM1, ODC1, CNTRL, HS6ST1, NRBP2, NUDT21, DLX3, MAP4K4, CIITA, NAPEPLD, PRRX1, ETFDH, BDP1, BCL7B, NANOS3, CENPV, LHX1, FGFBP1, WDR5, MYL12B, PRPF39, NKAIN4, AJAP1, B4GALT3, PLCB3, TMEM26, FZD7, PRRT2, ADTRP, ENDOU, NXN, ZNF513, BIRC7, PDE4B, NUP93, ADAT1, GRPR, OGT, NOSTRIN, ZNF221, ZNF638, MED13L, SLAIN2, EIF2D, PSAPL1, SIPA1L2, HMCN2, CASTOR2, MRPL19, PANK4, CYP4A22, HPGD, SLIT1, GPR68, SET, PEDS1, TENT5B, RAB10, NUDT7, ADGRB3, TMED2, ISCU, MAS1, FASTKD2, ASXL2, SNN, SLC35G1, POLR1E, CSK, FAM184A, CPNE6, LRRC37A3, IL1RAPL1, RMC1, NUDT13, VWA3A, DUS4L, ALKBH1, GPX7, CRB1, FRAT1, CHI3L1, C6orf163, NUDT4, PRRG3, ATG7, ADAMTSL2, SLC38A6, SEMA4G, MOSPD3, RND3, MT1F, COG4, ARHGAP26, FDX1, NKX3-2, ATF2, CTSE, KCNS1, KIAA1958, AK9, EPHB3, ANKRD28, RAB9B, HAPLN2, KLHL17, TBCK, SPAST, CEP126, STK24, NFAT5, ARIH1, MTF1, HLA-DPA1, LMAN1, LRRC70, CKLF-CMTM1, ABI3BP, LRRC23, SLC5A7, SOCS5, USP16, PUM3, CNKSR3, SURF4, UBL5, CREG1, RNASEH1, GAL, TBCE, TAP2, RDH14, LRGUK, ADAMTS16, ZNF74, NPC2, CAMSAP1, ARHGEF26, ZNF112, FOXI3, TBKBP1, DAPL1, WDR37, ZNF792, RIMBP2, CBS, PTK2B, ALOX5, MTREX, UBFD1, MED4, ZSCAN16, IGF2R, FANCL, SPMIP8, UMAD1, ZNF302, CLIC6, FHIT, OR3A1, COQ9, GANC, CLDND1, TPRG1, NOC2L, GPAM, NDUFS5, FAM219B, PTTG1IP, HECTD3, REEP6, PFKFB3, IKZF2, SUPT7L, GAREM2, RPS26, ZNF19, UTP11, RIBC1, TDRD9, SLITRK4, TRIT1, ARSI, SLC16A6, PRPF18, MYO1H, PLEKHJ1, KPNA4, NICOL1, STK32B, CENPK, CDKL4, CDH4, SIM2, SIRPB1, UBE2J2, GDI2, HOXB9, SLC25A39, COXFA4L2, RAB31, ASPNAT, MAGEA10, BANP, TRAF5, RBM5, COL27A1, PHF20, CCDC30, PCSK1N, BLID, ZNF502, KDF1, COL6A1, NRIP3, SLC7A8, CDCA4, KIAA1328, RHBDL2, SPIRE1, MAT2A, ALK, SACM1L, GPANK1, COX5A, CYP3A5, GTF2A1L, SYNJ1, EHD3, PEMT, SNPH, FAN1, IGDCC3, ASH2L, SH3RF2, TMEM250, C2, POLR3E, LAMTOR5, SOX21, USP31, GSTA2, MED22, FLRT1, CSGALNACT2, HMGN5, LRRC25, ZNF814, MT1M, FGFR4, TMSB10, PCDH17, RPL9, C6orf52, CTAGE6, PMEPA1, RXRA, PLEKHD1, HLA-DRA, MON2, SAC3D1, AGBL5, MAP3K2, SMIM8, CYLD, FAM135A, HILPDA, FAIM, LRRC34, KIN, ANKRD34B, FGF11, CHPF2, ZMYND8, PPEF1, CNOT4, RPL37, CRKL, ANKRD26, PROB1, MOSMO, SND1, KLHL27, RSBN1, MAP2K1, LUM, UBAC1, PAMR1, IKBKB, MDC1, MAPK8, SLFN11, CENPO, LSM14B, PEX26, SLC31A1, TBC1D12, MAP3K12, TEP1, PCDHGA10, VPS37D, ST18, TNFRSF6B, SPRING1, GPM6A, PIK3C3, IGFBP4, ATP7A, SLC27A6, TRIM34, SPIRE2, FAM13A, AHI1, MAN1A2, ARSL, CTPS1, CD19, RDH5, AGPAT1, ADAM22, NFKBIZ, NRROS, SLC25A23, ACTG2, PABPC4, CRK, OR3A2, GABRB3, POTEC, MEX3D, FARS2, FREM2, ACSL5, ABCC4, PIK3AP1, TAF9, UGT1A10, IFFO2, TRADD, SCO2, CFAP95, POLI, INTS9, NEUROD1, CSMD2, SYT8, WDR74, APPL2, SLC5A6, ZNF404, PBLD, CST2, LRRC37A, ERICH3, TMEM161B, HYAL3, GPR26, OPN5, RNF144A, GPC5, ACTR3C, RPL27, BTN2A1, CPOX, USP4, CFAP57, P3H3, FAM181B, PPIE, TPR, KIF26B, B4GALT5, TAF1C, UXS1, INPP5B, AFAP1L1, SH3TC2, SMIM24, NPTN, EPHA5, MAPK8IP2, PNMA2, ZNF655, POLK, LCTL, BTN3A2, NUTM2D, NIT2, TXLNA, LRATD1, SOWAHC, ACVR2B, RTRAF, DGKA, INSL4, RHOJ, PSEN1, DUOXA1, ARMC3, SLC38A4, CFAP90, KLK11, MPRIP, MDH1B, SLC67A2, MOB3C, AP1S2, H2BC13, CES2, PSMB10, ADAM33, RPL19, LY6G5B, ATXN7L1, B3GLCT, THSD7B, POC5, REXO5, SRCIN1, PPM1H, IL17RA, MTHFSD, ZC3HC1, IGF2BP1, THSD1, PABIR3, IFI27L2, EIF2S3B, PDK4, MCAT, TADA2B, PTPN2, ALPK2, TNS2, HES1, IQGAP1, SSH1, FZD10, B3GALT6, TENT2, RLN1, MVB12B, ZNF687, PRIMPOL, HSD3B7, CECR2, SNX9, TMUB1, CALCA, EFCAB6, MREG, SBF2, RIOX2, PNMA6A, SPINDOC, IL34, CDH16, ENTPD7, SPAG17, ADRA2B, CYP4B1, RFLNB, SLC46A3, SHF, FBXW4, VWA5A, TXNL4B, QSER1, PUM2, CDC42BPB, ZNF233, IQSEC1, CREBRF, COX6A1, CALCOCO2, SPATA2L, ASCL2, NCOA7, UBE2D2, NAT10, ASB3, HOXA9, SLC2A13, SLC7A6OS, ASIC1, PLPP3, GCAT, FABP4, FAM199X, FERMT1, NOTUM, DHODH, MARVELD1, AMIGO1, IGLON5, KLHL32, OR2L8, EIF3CL, LCOR, SHLD2, MAB21L1, PGR, EXOC4, NOXA1, ADRA1B, CYP4F12, PLAAT4, NUAK1, BTBD1, PFKL, WDR20, YARS2, TK2, PIK3R3, CENPA, MYB, DRC3, CDKN2A, PPP4R1, PREB, VWDE, MPHOSPH10, MMS22L, CFD, OPTN, PSD2, AMMECR1L, COG5, RELL1, ALCAM, RHOF, OCRL, HLA-E, GOLPH3, TRIQK, SEMA6C, PLEC, CFAP97, ENDOG, LUC7L2, LCMT1, PPP1R14B, RPS6KA1, LETM2, BCL11B, CIZ1, CXCL2, FMO1, CDT1, SLC38A9, ZNF586, SAGE1, MRPL47, DPT, ATXN7L3, CIAPIN1, WWP2, SPSB4, P2RY1, NLRP14, MAGEA1, RAB12, RPP30, GALNT2, RSPRY1, VWA7, SAP18, CDC25C, NICN1, KCNF1, FRAT2, MBD2, MT1G, YTHDF1, LOXL1, FUT9, C4A, NSD3, TNNT1, USP43, PEX5L, HEMK1, HSPA12B, ARHGEF25, SLFN12L, CD59, H2AC6, IFIT1, LCA5L, GALNS, TNRC6A, ZCCHC3, VAPA, CYP4F11, CRHR2, SORT1, SMARCA2, LNX2, ZNF592, SPG11, KCNG1, SPAG8, SFT2D3, C16orf46, CEP192, PCDHA12, RNASEH2B, ST7, GNB3, EBF3, TMT1B, IPO11, C1QTNF5, EIF5A2, AGPAT2, LIAT1, COL6A6, REXO4, FAM185A, IL13RA2, SNX19, DPYD, MAGEC3, HLA-B, PTGER1, MDFIC, SRPK2, BRAF, GDF1, SLC9A7, KAT2B, SLC35E2B, JPH3, CEP85L, CD101, RNF212, SCG5, H1-10, SPHK1, MCM9, SLC25A15, TMEM220, ROS1, PCDHGB7, EMG1, USP6NL, PPP2R5C, PRXL2A, ANKRD62, NOL3, RABL2B, SERTM1, EIF4E2, MAPKAP1, HNF1B, PTPRQ, CCNDBP1, FPR1, CDHR3, TMEM131L, BNIPL, WAPL, ORC5, RFWD3, RPL36, UGT8, PLXNA1, TRIAP1, MEOX1, EEF2K, CA13, PCSK4, FOXRED2, LTN1, RPGRIP1L, KMT2E, SSUH2, SRPRA, DGCR2, CCNI, GSTM4, MISO1, ZMIZ1, CYP2E1, CEBPB, NUB1, MICB, CHD6, CD58, SPATA6, DRC2, SAMD4A, RHOD, ADAM32, PPM1J, RPS6KA6, BRD10, CD40, RANBP6, TMEM119, SLC5A9, TAF6L, PTPN20, PPP1R12B, EHBP1, ACSL3, PJA1, GPHRB, RPL38, YPEL1, FSTL4, AADAC, RCBTB2, SLC12A9, LRRC58, SRC, CSTF3, SELENOI, EIF3C, GMNC, CFAP157, DOCK7, IFT122, NETO1, P2RX4, UBD, HLA-DQB2, LBHD1, LAMA1, FZD2, STRIP2, SNRNP48, RB1, TLCD3A, LY6G6C, BCL7A, SELENOP, ZMYND19, COL4A3, APOOL, NAIF1, DENND5A, MYH6, WDR59, SLC28A3, LATS2, SLC28A2, CFLAR, SP6, SFRP2, BIRC2, RASAL2, METTL27, AGPAT3, TLE6, POU5F2, RANBP10, H4C9, AEBP1, ZNF862, TMEM176A, WWOX, DCTN5, IFT56, CMTM8, TMCC3, MYEOV, LMO3, AQP9, GABRA2, IMP4, HNRNPH1, TKTL1, PSMB9, SPATA6L, SSBP2, TLE3, SPG21, ZNF778, AKR1C3, PIAS3, NOTCH1, INPP5E, TLCD4, INPP5A, IRAG2, PCTP, SLC29A4, HDHD2, LONP2, RBM20, MYO3A, PANK1, CEP295, EFNB1, DDIT4L, INSYN1, MYO18B, ARHGAP5, GSTP1, HLA-DMB, MRPS35, TRAPPC10, ABCF2, NCAPG2, HHEX, TBC1D32, LDAH, PPM1E, TRIP13, NEK6, HECTD2, TEKT1, ARSK, PARD6G, BAIAP3, HOXA5, HOXA11, IMP3, AGFG2, SLC25A30, GGA2, RNLS, UPF2, WBP2NL, SLC35F6, GSDMC, SHISAL1, RILPL1, SOCS7, DHDDS, LRRC15, DNAI1, JADE3, CCDC191, FGF7, MMP14, SNRPD1, ZFP1, TAFA5, NOL8, C1orf94, ZFTA, PPP1R26, UTP14A, MFHAS1, LIPC, TNFRSF1A, FCSK, ADAM11, ALG14, TRAF4, PTRHD1, H1-1, CASP10, LMNTD1, GAS7, BSDC1, CDC50B, GPSM2, TOR1A, RAPSN, PTCD2, NCOA1, DELE1, ATP12A, FXR1, ANKFN1, KLC3, BIN1, PMPCA, TOMM22, TRIM16, SAMD12, ELK3, HACD1, CCDC169, ACOT1, CCP110, ZNF571, DNAAF11, CSTF2T, ABCC9, PLEKHG4, ANKRD6, UGT1A9, HAVCR1, TTC12, MAK, SYCP2, CACNA1B, HSD17B8, KLHL35, TMEM69, IL17D, IQCC, MYT1, GSTK1, ELFN2, RHOG, NOG, DUSP9, ESCO1, DEDD, RAMP1, PRMT2, CLK1, IER5L, ZSCAN12, PLPP5, ULK4, UQCR11, RBM45, SCNM1, SIDT1

Column: 13046_2022_2440_MOESM1_ESM.xlsx-12_Genes_near_BC_vs_NC_DMRs_in-Unnamed_1
Genes (135): CPNE6, MRGBP, ZNF112, EPHB3, ZNF235, TMEM26, SPAG9, DNAH11, CYFIP1, KCNT2, KIAA1217, NME3, DENND11, PRPF39, LRRC37A2, ERCC6, PARG, FSTL4, MYO3A, SSBP1, NSUN3, DLX3, ADAM22, C1orf56, ULK4, SPRING1, HACD1, ATP10D, COG5, RPS6KA6, DUS4L, CXCL17, ZNF501, CDCA7L, FAM13C, CFHR3, ZNF687, PDE9A, TTC14, S100PBP, AGK, ATP6V0A1, CROT, CEACAM1, HSD3B7, KIAA0319L, ZNF197, ZNF221, KLF8, VWC2, SEMA3G, CHI3L2, CADM2, ESYT2, PRUNE1, ERICH3, ZNF502, LRIF1, PRRT2, MED13L, MAP7D3, SLC9A5, LRRC25, ZFYVE28, IL13RA2, KLHL28, ACSL5, DLX4, TCTA, MAGEF1, GID8, DGKK, ARHGEF26, ST3GAL3, IL40, ZNF75D, AK2, TOGARAM1, NICN1, KCTD19, LMBR1, CRYZ, NOM1, TCFL5, SPN, NCAPG2, ZNF226, C1orf226, ARMCX2, ZNF449, HMGN5, TSEN2, SLITRK4, HOMER3, GDF1, PUM1, SEMA6C, CASP7, DPYD, ANKRD26, TMEM243, SH3TC2, MAGEE2, ZNF736, UBE3C, ZNF229, SLITRK2, ARSI, IMMP2L, LRRC36, MKLN1, FXR1, NOTCH3, CRB1, JUND, ZNF233, AP1G2, YARS1, TUBGCP5, GAS2L1, DMTF1, MOK, THTPA, ZMIZ1, LRRC34, PUS3, MAP1LC3B2, RNASEH2B, ANKRD33B, SLAIN2, CBS, TBX22, AMT, PPARG, TPPP3

Column: 13046_2022_2440_MOESM1_ESM.xlsx-12_Genes_near_BC_vs_NC_DMRs_in-Unnamed_2
Genes (136): DPYD, GAS2L1, ADAM22, IL13RA2, KCNT2, KCTD19, DNAH11, GID8, AK2, PRPF39, ZNF112, FSTL4, GDF1, DLX3, UBE3C, CPNE6, MAP7D3, THTPA, PUM1, TTC14, CASP7, CYFIP1, HMGN5, LRRC34, PARG, COG5, ZFYVE28, ARSI, KLHL28, ATP6V0A1, PRUNE1, HOMER3, SLITRK4, SPN, SEMA6C, ARMCX2, HACD1, CROT, KIAA1217, TMEM243, FAM13C, TCTA, MAGEF1, CDCA7L, AMT, LMBR1, CBS, KIAA0319L, VWC2, IMMP2L, SEMA3G, ZNF736, NOTCH3, JUND, SPAG9, SSBP1, DUS4L, C1orf56, ERICH3, PRRT2, CHI3L2, ZNF221, DLX4, CXCL17, PUS3, SLAIN2, MED13L, NSUN3, C1orf226, YARS1, ZNF229, SH3TC2, DGKK, TMEM26, MYO3A, AP1G2, SPRING1, NOM1, TCFL5, ATP10D, ZNF75D, ZMIZ1, ARHGEF26, TSEN2, IL40, NCAPG2, ZNF687, TUBGCP5, RPS6KA6, ZNF197, ERCC6, MRGBP, TBX22, ZNF235, ULK4, EPHB3, ANKRD26, MAGEE2, ST3GAL3, LRRC36, FXR1, ACSL5, ESYT2, HSD3B7, LRRC25, ZNF233, AGK, MKLN1, TOGARAM1, NME3, SLC9A5, CFHR3, DENND11, SCNM1, ZNF501, LRIF1, PDE9A, CADM2, SLITRK2, DMTF1, ZNF449, CRYZ, LRRC37A2, RNASEH2B, ZNF502, S100PBP, KLF8, ZNF226, CEACAM1, TPPP3, PPARG, ANKRD33B, MAP1LC3B2, NICN1, CRB1, MOK
